Paper: PMC9361278
Source: Rummagene, which extracts columns of genes from supplementary tables. Genes are given as human symbols even where the study used another organism, and not in the table's order.

Column: 12877_2022_3326_MOESM3_ESM.xlsx-Additional_file3-Ensembl_ID; 12877_2022_3326_MOESM3_ESM.xlsx-Additional_file3-Symbol
Caption: significant in FRAF relative to NORF (adjusted p < 0.05) (Fig. 1A-B, Additional files 2–**3**)  Additional file 3. Significant, differentially expressed genes in FRAF vs NORF. Ensembl ID, gene symbol, Log2 fold change, padj value, gene type, and associated GO biological processes are listed for each respective DEG. Gene type and GO biological processes were retrieved from Ensembl’s BioMart (Ensembl Genes 104, Ensembl human genome version GRCh38.p13) as of August 10th, 2021. Information on whether genes were uniquely identified in the FRAF vs NORF comparison group is provided in the column “Unique to FRAF vs NORF”. For genes designated as “YES” in the “Unique to FRAF vs NORF” column, information on whether they were previously identified in aging and/or frailty studies are provided in the column “Previously identified in aging and/or frailty studies”. References for previously identified genes are listed in the “References” column. “N/A” = information not available
Genes (44): ABCA2 ASTL BHLHE40 C1orf21 CCL3 CCL3L3 CCL4 CCL4L2 CD69 COXFA4L3 CST7 DDIT4 DUSP8 F2R G0S2 GABARAPL1 GFI1 GPR15 HLA-DPA1 ID2 IL1B KLF9 LAMB3 LRRN3 MATK MMACHC MRPL10 NKG7 NR4A3 OTUD1 PDGFD PDZD4 PER1 PLEK PRF1 PRSS23 PTGER4 S1PR5 SMAD7 TGFBR3 TNFSF9 TSC22D3 ZFP36L2 ZNF347

Column: 12877_2022_3326_MOESM4_ESM.xlsx-Additional_file4-Ensembl_ID
Caption: (Fig. 1). Twenty-three genes were significantly, differentially expressed in FRAM compared to NORM, while **4**  Additional file 4. Significant, differentially expressed genes in FRAM vs FRAF. Ensembl ID, gene symbol, Log2 fold change, padj value, gene type, and associated GO biological processes are listed for each respective DEG. Gene type and GO biological processes were retrieved from Ensembl’s BioMart (Ensembl Genes 104, Ensembl human genome version GRCh38.p13) as of August 10th, 2021. Information on whether genes were uniquely identified in the FRAM vs FRAF comparison group is provided in the column “Unique to FRAM vs FRAF”. For genes designated as “YES” in the “Unique to FRAM vs FRAF” column, information on whether they were previously identified in aging and/or frailty studies are provided in the column “Previously identified in aging and/or frailty studies”. References for previously identified genes are listed in the “References” column. “N/A” = information not available
Genes (52): ARPIN ATF3 BCL2A1 CCDC144A CCL20 CCL3 CCL3L3 CCL4 CCL4L2 CCRL2 CLEC4D CXCL2 CXCL3 CXCL8 CYP27A1 DNAAF1 DUSP1 ERCC6L FCAR FTH1 GPR84 H1-0 HLA-DPA1 ICAM1 IER2 IER3 IL1A IL1B IL1RN KDM5C KDM6A KLF10 MARCKS NFKBIA NINJ1 PDZK1IP1 PPIF PPP1R15A PTX3 PUDP RIPK2 RNF19B SIGLEC14 SLC2A6 SSPN SULF2 TANC1 TMEM45B TNF TNFAIP3 ZFP36 ZFX

Column: 12877_2022_3326_MOESM4_ESM.xlsx-Additional_file4-Symbol
Genes (53): ARPIN ATF3 BCL2A1 CCDC144A CCL20 CCL3 CCL3L3 CCL4 CCL4L2 CCRL2 CLEC4D CXCL2 CXCL3 CXCL8 CYP27A1 DNAAF1 DUSP1 ERCC6L FCAR FTH1 GPR84 H1-0 HLA-DPA1 ICAM1 IER2 IER3 IL1A IL1B IL1RN KDM5C KDM6A KLF10 MARCKS NFKBIA NINJ1 PDZK1IP1 PPIF PPP1R15A PTX3 PUDP RIPK2 RNF19B SIGLEC14 SLC2A6 SOD2 SSPN SULF2 TANC1 TMEM45B TNF TNFAIP3 ZFP36 ZFX

Column: 12877_2022_3326_MOESM2_ESM.xlsx-Additional_file2-Ensembl_ID
Caption: significant in FRAF relative to NORF (adjusted p < 0.05) (Fig. 1A-B, Additional files **2**)  Additional file 2. Significant, differentially expressed genes in FRAM vs NORM. Ensembl ID, gene symbol, Log2fold change, padj value, gene type, and associated GO biological processes are listed for each respective DEG. Gene type and GO biological processes were retrieved from Ensembl’s BioMart (Ensembl Genes 104, Ensembl human genome version GRCh38.p13) as of August 10th, 2021. Information on whether genes were uniquely identified in the FRAM vs NORM comparison group is provided in the column “Unique to FRAM vs NORM”. For genes designated as “YES” in the “Unique to FRAM vs NORM” column, information on whether they were previously identified in aging and/or frailty studies are provided in the column “Previously identified in aging and/or frailty studies”. References for previously identified genes are listed in the “References” column. “N/A” = information not available
Genes (19): ALPL CCNJL CEACAM3 EPHB1 FCGR3B IL1R2 INKA2 JUP KCNJ15 LOC400499 LRG1 MGAM PHOSPHO1 PLIN4 PLIN5 SAXO2 SLC25A37 TECPR2 TNFRSF10C

Column: 12877_2022_3326_MOESM2_ESM.xlsx-Additional_file2-Symbol
Genes (18): ALPL CCNJL CEACAM3 EPHB1 FCGR3B IL1R2 INKA2 JUP KCNJ15 LRG1 MGAM PHOSPHO1 PLIN4 PLIN5 SAXO2 SLC25A37 TECPR2 TNFRSF10C

Column: 12877_2022_3326_MOESM5_ESM.xlsx-Additional_file5-Ensembl_ID; 12877_2022_3326_MOESM5_ESM.xlsx-Additional_file5-Symbol
Caption: NORM, while 47 genes were significant in FRAF relative to NORF (adjusted p < 0.0**5**)  Additional file 5. Significant, differentially expressed genes in NORM vs NORF. Ensembl ID, gene symbol, Log2 fold change, padj value, gene type, and associated GO biological processes are listed for each respective DEG. Gene type and GO biological processes were retrieved from Ensembl’s BioMart (Ensembl Genes 104, Ensembl human genome version GRCh38.p13) as of August 10th, 2021. Information on whether genes were uniquely identified in the NORM vs NORF comparison group is provided in the column “Unique to NORM vs NORF”. “N/A” = information not available
Genes (65): ABCC4 ABO ATP9A CASS4 CD69 CEACAM3 CEP63 CLU CNTNAP3 COXFA4L3 CTDSPL CXCR1 DDX3Y DNM3 EGF EIF1AX EIF1AY EPHB1 GNAZ GP9 GUCY1A1 HSPA6 INKA2 ITGA2B ITGB3 ITGB5 KCNJ15 KDM5C KDM5D KDM6A KLRB1 LTBP1 MAP7D2 MMACHC MMRN1 MYL9 P2RY13 PCSK6 PDE5A PF4V1 PHOSPHO1 PRKAR2B PRKX RPS4Y1 SEC14L5 SELP SLC25A37 SLC45A4 SPARC SPTB SPX TIPE2 TMEM144 TMSB4Y TNFRSF10C TNFRSF1A TNFSF10 TNFSF14 TREML1 TRIM21 USP9Y UTY XK ZFX ZFY
